Paper: PMC9959666
Gene lists read by software from the paper's tables and supplementary files (Rummagene). Names were converted to human gene symbols, whatever the organism studied; row order is not kept.

Column: ijms-24-03795.nxml--Scan_Kinesins_for_LxxLL_Motif_--_Define_Kinesin_Domain_Containing_LxxLL_--_Scan_for_Monopartite_Classical_NLS_--_Include_Exclude
Caption: human genome to identify those which contain nuclear receptor box (NR box) LxxLL motifs (**Table 1**)  Human kinesin family motors. The amino acid sequences of all human kinesin family motors, organized by subfamily, were scanned for the presence of LxxLL motifs (red text). Kinesins with LxxLL motifs in only the microtubule-binding motor domain, neck-coil region, coiled-coil domains, and N-terminal extension regions were eliminated. LxxLL motifs in the stalk and tail (defined here as regions beyond the last coiled-coil) domains were then assessed for the presence of a monopartite nuclear localization signal. Kinesins meeting these criteria for analysis are highlighted in boxesKinesin FamilyKinesin-6 familyKIF20AKIF20BKIF23Kinesin-7 familyKIF10/CENPEKinesin-8 familyKIF18AKIF18BKIF19Kinesin-9 familyKIF6KIF9Kinesin-10 familyKIF22Kinesin-11 familyKIF26AKIF26BKinesin-12 familyKIF12KIF15Kinesin-13 familyKIF2AKIF2BKIF2CKIF24Kinesin-14 familyKIFC1KIFC2KIFC3KIF25
Genes (19): KIF13B KIF14 KIF3B KIF16B KIF11 KIF5A KIF4B KIF21A KIF4A KIF21B KIF27 KIF1C KIF3C STARD9 KIF13A KIF7 KIF5B KIF3A KIF5C

Column: ijms-24-03795.nxml--Unnamed_5
Genes (21): KIF12 KIF18A KIF25 KIFC1 KIFC2 KIF26B KIF26A KIF9 KIF23 KIF2B KIF24 KIF2A KIFC3 KIF20B KIF6 KIF15 KIF20A KIF2C KIF22 KIF18B KIF19
